Source: Rummagene, which extracts columns of genes from supplementary tables. Genes are given as human symbols even where the study used another organism, and not in the table's order.

Genes (35): SOX2, SMC3, SIN3A, NIPBL, PRDM14, E2F1, SUPT5H, SMC1A, TET1, ZFX, RNF2, MED1, REST, ESRRB, NELFA, CHD7, CTCF, SUZ12, RBBP5, TBP, ELL2, KLF4, EZH2, MYCN, AFF4, ATF7IP, MED12, POU5F1, DPY30, SETDB1, RAD21, NANOG, WDR5, STAT3, TCF3
Column: 41540_2017_20_MOESM1_ESM.xlsx-CODEX-TF_Symbol
Caption: for pluripotency maintenance and transcriptional heterogeneity, we used the workflow summarised in Supplementary Fig. **S1**  Supplemental Material

Paper: PMC5543144
